Gene lists read by software from the paper's tables and supplementary files (Rummagene). Names were converted to human gene symbols, whatever the organism studied; row order is not kept.

Genes (183): RPS6KA1, ELF4, SIGLEC7, RGS10, C1orf162, NCKAP1L, FCER1G, RHBDF2, GAB3, S100A11, ITGAL, TREM2, IFI30, CD300LF, TLR10, CD84, SCIN, BIN2, CIITA, IRF8, LPAR6, CYBB, TMEM106A, CD33, TASL, MS4A6A, FGL2, BATF, C1QC, PIK3R5, MS4A4A, VAMP8, LY96, LST1, GPR34, SLC16A3, SERPINA1, LPAR5, NCF2, RNASE3, LCP1, TLR6, IL17RA, PYCARD, ALOX5, CTSC, CSF3R, MTHFD2, SIGLEC9, CASP1, RNASE2, PARVG, PTPN6, TLR2, CYTH4, CMTM7, BLNK, CD300A, SASH3, TMC8, CSF1R, LILRB3, ABI3, VSIG4, LAPTM5, NCF4, BCL2A1, SLC1A5, IKZF1, STXBP2, FYB1, LILRB4, NFAM1, CTSS, SLAMF8, TIPE2, LAIR1, ANKRD22, FCGR2A, PIK3AP1, SIGLEC10, C1QA, PLAC8, APOBR, CMKLR1, STEAP3, CD163, ARHGAP45, TNFRSF1B, RASGRP4, FCGR3A, RNASE6, CD14, CD4, CCR5, FOLR2, TMIGD3, STAB1, HCK, ARHGDIB, MYO1F, GYPC, ARHGAP30, NIBAN1, C3AR1, TCIRG1, SPI1, SELL, ITGAM, CYBA, GPR65, HCLS1, SNX20, HSPA6, LGALS9, CD74, ALOX5AP, PTPRC, FGD2, TYROBP, LILRB1, NLRC4, CXCL16, LRRC25, MNDA, LY86, GPR84, ARL11, TLR7, COL8A2, HAMP, DOCK8, ITGB2, LILRA2, KCNQ1, RNASET2, LILRA6, CCR1, SH3TC1, UCP2, WDFY4, HMOX1, MS4A7, DEF6, CSF2RB, WAS, GPSM3, SLC7A7, SPN, FCGR1A, APOC2, CD37, FERMT3, HCST, FPR1, AIF1, HAVCR2, C3, CD86, LAT2, TMEM119, SIRPB2, RBM47, RUNX1, APBB1IP, RASAL3, SLA, C1QB, SLC2A5, CD68, TBXAS1, SYK, DOCK2, IL10RA, PTAFR, ARPC1B, SLC11A1, EBI3, C19orf38, LILRA1, PLEK, SAMSN1, IL18
Column: Table_2.xlsx-magenta_ANOVA_COGDX-GENE; Table_2.xlsx-magenta_bartlett_COGDX-GENE
Caption: data provide supporting evidence for the deregulation of gene networks in these three modules. **Supplementary Spreadsheet S2**  Click here for additional data file

Genes (195): PBRM1, TRIM33, ANKRD17, PHF14, AK9, ZNF236, REL, THOC2, ZNF292, CCDC175, BAZ2B, WBP4, CIRSR, METAP2, CHD7, FAM133A, TTF1, FAM133B, PHIP, NKAIN3, TCF4, BAZ1A, RRP15, ERCC4, RALBP1, ARID4B, NBEAL1, LARP7, TNRC6B, AKAP9, MYO6, PCDH9, CCDC112, TASOR2, RPA4, C4orf36, SEC62, NSRP1, DKC1, NBPF20, CCDC148, RP9, POLR1G, RSBN1, BBX, BRD10, NUCKS1, MAP9, RO60, SMC4, KIF27, SLF1, CWF19L2, RWDD1, CCDC88A, FOXP1, DYNC1I2, MDGA2, DRC11, MFHAS1, PDS5B, NFIA, CNTLN, PCDHGA1, MYCBP2, KIF20B, BDP1, PUS7L, KIAA1328, CHD9, PRRC2C, KIN, CCDC7, AIMP1, PPIG, EIF5, NEXN, WBP2NL, SRGAP1, SNRPB2, MNS1, CCDC18, NKAPD1, RBBP6, LARP1B, ZCRB1, SREK1IP1, TGS1, NKAPL, NOP58, ZMAT1, DEK, TRIM22, PPP1R12A, PARD3, EIF3J, ARID4A, ZC3H6, CHD6, CCDC34, NMT1, MAN1A2, AFDN, OFD1, CCAR1, ANKRD49, CCDC91, NSD3, DDX55, MAB21L3, NCOA7, CHD1, RBM25, PDCD7, CSPP1, HTR1F, UPF3B, MTDH, TAF3, NCKAP5, EIF5B, PURA, RDX, ZC3H13, CDKL3, ATRX, ROCK1, TRDN, TRPS1, ANKRD26, RSBN1L, SON, PUM3, EBLN2, KRR1, WDR70, CFAP210, SRSF11, PHF20L1, ANKRD36C, ANP32B, GOLGA4, LUC7L3, ANKRD18B, CCDC144A, MINDY2, ZNF148, CCDC25, POLR1F, YAF2, AHI1, USP42, DDX46, CCDC174, AAK1, NKAP, ANKRD36, SLTM, SREK1, LYAR, NEMF, RAD50, ANKRD36B, ADAMTSL3, CFAP54, CFAP53, RAB11FIP2, KMT2E, CHD2, NCOR1, PNISR, NRDE2, TTN, ANKRD12, ESF1, GKAP1, C14orf132, RNPC3, KDM5A, NKTR, RBMX2, MPHOSPH8, RSF1, UPF2, DNAJC1, LRRIQ1, ANKHD1, LMBRD2, CEP290, HMGXB4, KNOP1, TBC1D8B, HMGN5, TDG, SLC4A7
Column: Table_2.xlsx-yellow_ANOVA_COGDX-Supplementary_Spreadsheet_S2_-_Statistical_Testing_Results
Caption: data provide supporting evidence for the deregulation of gene networks in these three modules. **Supplementary Spreadsheet S2**  Click here for additional data file

Genes (855): CLPTM1, ABTB1, C2CD2L, WNK2, SBF1, AAMP, MMP24, RPUSD1, TBC1D22A, MEN1, RUSF1, DMWD, NSUN5, MAPK3, PSMD3, OTUB1, HRH3, ENTREP2, DHX30, LYNX1, CPTP, CAMTA2, ATP6AP1, TUBB4A, FBXO44, MED16, IGSF8, HGS, NELFB, ALDOA, MRPS12, FGD1, VPS28, PDE4A, AP2S1, REEP2, HPCA, NDRG4, FBXL16, CPNE7, TONSL, ZNF707, CYP46A1, TUSC1, TSLIG3C, ARL8A, USP19, PRPF40B, PPP1R12C, FMNL1, BABAM1, PNPLA6, BSCL2, TIMM50, TRPM2, PLA2G15, TRIM28, EXTL3, PPP1R9B, PLEKHJ1, FBXW9, CABIN1, DIPK1B, PNMA8B, RTL8C, ABHD12, ACOT8, PRKAR1B, MAGED1, PGAM5, ATP13A2, PKD1, STK32C, CAMK1, ULK3, GAPDH, RRP1, TEDC1, MLF2, VPS18, PTPA, MESP1, MAP2K2, SPRN, TLE5, CARM1, GPC1, PRAF2, SMIM10L2B, ZNF598, SIN3B, PRRT3, ATP6V0E2, KDM8, BCAS3, CYGB, CHD3, NCDN, FIBP, SNAPC2, RAD23A, SH3GLB2, FZR1, DAGLB, MED27, TMEM175, MRPL12, SLC26A11, STX1A, MAST3, KCNJ11, USP22, BRSK2, MBLAC1, PLEKHG5, ZNF282, CD2BP2, KRABD3, NHP2, ATCAY, DBP, INO80B, LRFN1, LRRC47, ZGPAT, IFFO1, CACNB1, GABRD, MCAT, EPN1, COMMD5, ZNF775, SLC9A5, PPP6R1, VPS9D1, TLCD3B, RTN4R, ESS2, IGLON5, RHOBTB2, SYT3, MPND, ARF5, HMOX2, TMEM151A, PIGZ, SEMA6B, JPH4, MRPS34, KATNB1, F12, CHID1, MCOLN1, CHRM1, PCNX3, MRPS2, NRXN2, P4HTM, PEX14, DENND6B, PLPPR2, MRTFA, RAPGEFL1, TMEM115, ZNF628, MIGA2, MPG, PIN1, AP2M1, NEURL4, DEF8, BEGAIN, OTUD5, EVI5L, SNAPC4, KCTD17, LGI3, BORCS8, STMN3, NYAP1, DOC2A, SPOCK2, KIFC2, FBXL19, EDC4, E4F1, RNF25, KCNJ4, AURKAIP1, ADGRB2, UNC5A, PTPRN, MAST2, GPRIN1, STUB1, NISCH, MOGS, NDUFB11, DGKQ, GAS6, ARMC7, DGKZ, SLC2A6, APBB1, RAB11B, TWF2, STOML1, INAFM1, NLRP1, REXO1, TRIM46, MROH1, PIGT, B3GNT4, AP1B1, CPLX1, DACT3, LIMK1, TMEM145, PAM16, GRAMD4, ZSCAN18, SLC25A42, CLSTN1, MAST1, CDH22, GHDC, CLEC2L, CTXN1, TBC1D25, SNX17, CTSD, YJEFN3, CCDC106, PDE1B, KCNN1, SLX9, NKD2, FLYWCH2, MATCAP1, NAGPA, PDK2, CHCHD6, EFHD2, TRAPPC9, DENND1A, PODXL2, SYNGAP1, HPS1, POP7, SREBF2, ABCB8, NOVA2, RILP, JPH3, MAP1S, ECSIT, MAPRE3, NEURL1, PMPCA, METTL26, PLPP7, YIF1B, ARFGAP1, NECAB3, CLUH, PTCD1, ATG9A, ZNHIT2, ZYX, DPH1, PPM1F, LONP1, C11orf68, PPP1R37, LRRC14, SYT5, CHPF2, BBS5, TBKBP1, CHPF, NECTIN1, UBA1, IP6K1, CBX7, KLC2, CHMP1A, STX1B, AP2A2, FBXO27, PPP5C, PTPN23, ST3GAL2, ABHD16A, KLF16, SAC3D1, RPS6KA4, GPAA1, POLR2E, TSNARE1, DUSP26, BBLN, KIAA2013, RNF215, SLC4A3, PRXL2B, NUMBL, DDX51, IDUA, CAMKV, B4GALT7, CEND1, RPUSD2, KLHL22, SYP, CSNK1D, CDK5, ITPKA, ACD, TMEM259, PHYHIP, SH2B1, RMND5B, ELAC2, ATP6V0A1, PLXNA1, HID1, ARMC6, LRTM2, SCO2, MFSD12, KLHL35, PEF1, FARSA, PPP6R2, NDUFS7, RIPOR1, CCDC92, AP3D1, CASKIN1, LRFN2, PACS1, RRP9, EXOC7, CADM3, DVL3, CCM2, ARHGDIG, UBXN6, KLHDC3, CNIH2, ACTL6B, PELI3, NACC1, CDIP1, ADAP1, HCN2, TESK1, SSBP4, LRFN4, SLC25A11, MATK, GRIN2D, TSC2, ABCA3, TIMM17B, ADAM11, SLC66A2, HAGH, MEF2D, COL26A1, GTF2F1, CDIPT, ANKRD54, PRSS3, ZNF865, ARF1, EIF6, PRR36, DDX49, IQSEC2, ASPNAT, BICRA, MAPK8IP3, ZC3H3, ZNF777, TMEM9, LIN7B, DVL1, MBOAT7, DBN1, CUEDC2, PTGES2, SDHAF1, GSK3A, SIGMAR1, LDOC1, FAM171A2, ZNRD2, ABHD14A, LMTK3, KCNC3, KIFC3, PFAS, PPP2R1A, CCDC22, RAB24, PNMA6A, USP5, KIRREL3, NUCB1, RTN4RL2, FN3K, NLGN2, ABCG4, STK25, TAOK2, SLC33A2, LSM4, ACTR1B, TMEM198, MNT, MZT2A, RAB4B, MYADM, EXOSC5, VPS4A, ICAM5, MGRN1, CAPN1, NCS1, LTBP4, SPEG, MON1A, DPYSL4, GRINA, IMP4, SYN1, ZFYVE28, MYBBP1A, AP5S1, PWWP2B, PRR12, TIGD5, MYDGF, RHBDD2, STRN4, CALY, HSD11B1L, PAFAH1B3, TUSC2, CLTB, NBL1, XTBD1, PSD, DRAP1, FNDC10, NICN1, CRHR1, TSR2, MIF, TMEM130, ARMC5, FLOT2, HBQ1, KCNK4, MRPL28, DNAJC11, FKRP, AMBRA1, AJM1, ZNF513, PPP2R5B, DIRAS1, PEX16, SELENOH, CYC1, GRK6, IRF2BP1, NCKIPSD, FSCN1, ATAD3A, PPFIA3, PRKACA, PLD3, GDAP1L1, UBALD1, EXTL1, SLC25A6, CBX6, CHERP, ENDOG, MAPK8IP1, MRPL55, CRTC1, LAGE3, ZER1, HPS6, PSMG4, PNKP, NFKBIL1, MPP2, DUSP8, CTBP1, ZBTB45, L3MBTL2, TTBK1, LMF2, PRMT7, SMIM10L2A, TOLLIP, ITGA3, LRRC73, SLC6A7, MED25, TBC1D10B, CGREF1, INPP5J, SNAP47, KCNC4, ZNF821, BRSK1, SPHK2, WDR24, SCAP, XAB2, CD99L2, AP1M1, DLG4, KIF1A, ARHGEF4, CSNK1G2, FLYWCH1, FRS3, DDA1, ANAPC2, RAI1, CLSTN3, FKBP8, EEF1A2, MARK4, B3GALT6, RPRML, AP2A1, PFKL, IFITM10, SLC35E4, TLNRD1, DAGLA, GGT7, RHOT2, ATXN7L3, KCNH2, AZIN2, ZNF335, RXRB, GRK2, CDK5R2, DGCR2, NRGN, PUSL1, MICOS13, SNRPB, JMJD8, RUSC1, MIEF2, NUDCD3, GIPC1, NAA60, ARHGDIA, ANKRD13B, TOM1L2, LRRC4B, SRRM3, SCYL1, CHST1, CBX4, ALG3, CHD5, LZTS3, POR, EXOSC6, URGCP, TMEM179, SNX21, ATP6V0D1, CPNE5, ZNF428, UBOX5, RABAC1, RAC3, FXYD6, CDK16, EEFSEC, GDI1, ZNF213, TRUB2, GALNT9, ZFYVE27, PLPPR3, C2CD4C, RTBDN, SEZ6L2, TOMM40, TRAPPC5, NACAD, SCAF1, SYT12, SPTBN4, SLC9A1, GRAMD1A, RIN1, SYNGR3, RUVBL2, BCKDK, VPS51, MRPS26, SLC30A3, RAB1B, NDUFS8, DLGAP3, ABR, RAB11FIP3, MAPK8IP2, DDX54, ADPRS, PRRT1, LRRC41, NCOR2, GNB1L, FASTKD4, PANX2, TCEA2, ZNF48, ASPHD1, CEP170B, ANAPC11, PRRT2, RNF40, NPDC1, DOK4, JAG2, DYRK1B, CAMK2N2, B3GAT3, CCDC124, APEH, RANGAP1, RASSF7, SLC39A3, ACHE, ROGDI, MYL6B, GET4, WDTC1, SNCB, CHRD, CCDC157, TRAPPC14, GUK1, PIP4P1, RTP5, MAP7D1, ARL2, KCTD13, GAL3ST3, IGSF21, GRIK5, ST3GAL3, MED15, VSTM2L, UBAP1L, MGAT5B, PDZD7, RAB40C, MMP17, BRF1, HR, CTU2, PNCK, BCL2L1, LY6E, WDR83, TEDC2, CBARP, TMEM59L, RNPS1, ZNF574, CUTA, PGP, TOM1, FBXL15, PMM1, CACNG7, FASN, MAP3K10, ALKBH4, EML2, NAPA, PRPF19, DAPK3, ARHGAP33, ZFR2, MMP24OS, ENO2, TANGO2, SNPH, TNK2, SAMD10, FXR2, SPEF1, COX8A, PPP1R3F, ERI3, NDUFA11, INTS1, LRRC24, PKM, MTCH1, UBE2S, SPIRE2, ADRM1, RUSC2, DNAJC5, DMTN, CYTH2, SLC22A17, ADGRA1, TGFBR3L, AGAP2, WBP2, VAMP2, PACSIN1, FBXO31, PPAN, PRDX2, ERCC1, NUDT14, PPP1CA, NRSN2, KNDC1, SH2D3C, TFR2, NOC2L, RNASEK, MLST8, VARS1, SBK1, RNF123, CDC37, PCIF1, ATG2A, ZNF341, PRR7, FOXP4, MAP1LC3A, ABHD8, RCOR2, EXOSC4, PTMS, GPR137, BOLA1, NEUROD2, PUF60, FAM131A, SLC43A2, LRFN3, USP20, ANKRD39, MRPL4, SUPT5H, ZMIZ2, USP11, RNF187, CA11, PRPF6, LRWD1, FBLL1, RITA1, CFL1, ZDHHC8, RPTOR, PTPRS, ADGRL1, FSD1, DMAP1, OSBPL5, SLC27A4, TMEM121, VAC14, NDUFV1, FBXW5, APBB3, NPLOC4, TAF6, GPX4, BAIAP2, SCAMP5, UBE2M, ZNF414, EMC9, KCNAB2, SPRYD3, DNAJC30, NR1H2, CAND2, ARHGAP39, MYPOP, ZNF512B, PCYT2, JMJD4, CAMSAP3, RNF126, FAIM2, ZNF747, ZNF668, HSPBP1, TMEM63B, RARA, SH3GL1, SFXN3, UQCRC1, SLC45A1, ULK1, YIPF2, SLC25A22, ATP6V1F, TECPR1, GALNT17, RUNDC3A, PRELID1, THEM6, KCNH3, NCAPH2, TMEM250, ABCF3, FDX2, PIANP, YDJC, SYMPK, UBL7, PDZD4, KIF17, RETREG2, TMEM201, DYNC1H1, ADAMTSL2, KCNK3, PARD6A, MRPS24, AGAP3, ENTREP3, ENTPD6, INTS15, PRDX5
Column: Table_2.xlsx-blue_ANOVA_COGDX-GENE; Table_2.xlsx-blue_bartlett_COGDX-GENE; Table_1.xlsx-blue-NCI
Caption: data provide supporting evidence for the deregulation of gene networks in these three modules. **Supplementary Spreadsheet S2**  Click here for additional data file

Genes (196): NBEAL1, SMC4, CCDC7, LARP7, ROCK1, TASOR2, CFAP210, RBBP6, ARID4B, MDGA2, AK9, NMT1, CFAP53, TNRC6B, RNPC3, CCDC34, UPF3B, ANKRD12, DDX55, RWDD1, LARP1B, SRGAP1, MFHAS1, CCDC174, ESF1, PHF20L1, KMT2E, SEC62, PPP1R12A, DKC1, GOLGA4, CCDC25, NUCKS1, RO60, KIF27, DDX46, RAB11FIP2, ADAMTSL3, PNISR, MT-ND3, ANKHD1, RPA4, PCDHGA1, NKAPD1, NKAIN3, NKAPL, TRPS1, NEXN, SREK1IP1, RSF1, ARID4A, NKTR, AAK1, RP9, AHI1, AIMP1, POLR1F, TRDN, PCDH9, ZCRB1, NKAP, NOP58, CCDC112, C4orf36, SON, ANKRD49, CHD6, YAF2, CWF19L2, RDX, DRC11, GKAP1, MAP9, ANKRD36C, CHD9, SLTM, HMGN5, ZMAT1, ANKRD26, DEK, PDS5B, BRD10, METAP2, BAZ2B, RSBN1L, SNRPB2, ANKRD36B, ZNF148, KIN, NSD3, ANP32B, RBM25, ZC3H13, CCDC91, EIF3J, TTN, SLF1, THOC2, RALBP1, PARD3, NEMF, LMBRD2, CCAR1, MNS1, EBLN2, ZNF292, UPF2, TRIM22, CFAP54, NCOA7, RSBN1, DNAJC1, NRDE2, DYNC1I2, PBRM1, TBC1D8B, PDCD7, EIF5, NSRP1, PUS7L, CCDC18, CDKL3, KIF20B, LRRIQ1, ANKRD36, SREK1, FAM133B, CIRSR, NCKAP5, KRR1, NCOR1, CCDC144A, MYCBP2, WBP4, KIAA1328, NFIA, MYO6, ANKRD18B, USP42, POLR1G, FAM133A, AKAP9, RRP15, OFD1, CCDC88A, C14orf132, PUM3, LUC7L3, BAZ1A, NBPF20, MINDY2, PHF14, SRSF11, MAN1A2, MTDH, TCF4, LYAR, RAD50, ERCC4, TTF1, RBMX2, TAF3, CCDC148, SLC4A7, WBP2NL, BDP1, TGS1, PPIG, CHD1, FOXP1, ANKRD17, HMGXB4, CHD7, AFDN, ZC3H6, CNTLN, BBX, MAB21L3, TDG, KDM5A, REL, PRRC2C, CSPP1, ZNF236, MPHOSPH8, PURA, CEP290, PHIP, CHD2, HTR1F, KNOP1, CCDC175, ATRX, EIF5B, WDR70, TRIM33
Column: Table_2.xlsx-yellow_bartlett_COGDX-GENE
Caption: data provide supporting evidence for the deregulation of gene networks in these three modules. **Supplementary Spreadsheet S2**  Click here for additional data file

Genes (1296): ACTR3B, MCTP1, LSM11, ZNF510, ORC5, ZMAT2, ADAM22, DLD, OSBP, UBQLN1, COPA, SLC9B2, RAB3C, DLAT, GABRA1, SCOC, HNRNPK, RAN, SLC25A12, NIF3L1, FHL1, PTPRT, RNF139, SS18L1, CNRIP1, SH3GL2, PPP3CC, CPSF6, SRSF12, LZTFL1, FBXO45, NUDT10, TASP1, KIAA0319, NAP1L3, HDGFL3, API5, PEG3, NECAB1, SERAC1, ARIH1, MAGI3, INPP4B, RAD23B, ADGRB3, NCKAP1, TXNDC9, NUDT21, PRPS2, GABRB3, OXR1, PRKAR2B, CLASP2, UBE2G1, PRDM10, PIK3CB, TMEM178B, SOCS5, ANKMY2, USP7, TOP2B, PSMD12, HTR5A, ACTR6, CDK7, PIP4K2C, BMPER, EIF4ENIF1, CHMP5, EXOC6, JPH1, GABRA4, METTL5, UXS1, ZFP1, BICRAL, DLGAP1, ANKRD34C, PRNP, UPRT, CCSAP, SEZ6L, PRUNE2, DMXL2, GNG2, TRAPPC10, NAA20, CPNE4, MAPK10, PPTC7, HNRNPDL, CNTNAP2, BBS7, QTMAN, TCEAL7, AKAP6, CDK5R1, DOCK3, ZDBF2, SRP54, MAPK1, TSLIG3B, ATL1, VMA12, UAP1, CADPS2, DUSP12, HNRNPUL2, RARB, NAA30, RGS7BP, PAQR3, LRRC7, GRM5, AKT3, ZNF41, ASH2L, RNF175, TXNDC16, HS6ST2, IFT38, LTAP1, LONRF2, RAB7A, FAM81A, TRIM32, SMYD2, TTC9, RINT1, NETO2, SMG8, PDP1, MRPL3, INA, MLLT3, CAMSAP1, MBNL2, PHLPP2, NDFIP1, PTPRO, RAB27B, FGF13, GHITM, SLC10A5, ELAVL2, AGFG1, ZW10, CACNB2, IMPA1, TAFA1, ATXN1, NPY5R, CD200, UGCG, RNF6, LDB2, EIF2AK1, MOCS2, TAFA2, UNC5D, MRPS22, RNGTT, PTPRD, RPP40, WASL, ZFYVE9, PHYHIPL, USO1, NMNAT2, RMP64, XPR1, NWD2, RCN2, EXOC6B, JAKMIP2, VMP1, METAP1, SSX2IP, TPD52, ARL15, CAB39, SYT13, ANKRD46, MRPS30, RANBP6, NDUFB6, OAT, UBE2W, PTPN4, PLCXD3, MTX2, STX3, PNMA2, SUCLA2, APP, ARHGAP20, CSMD1, AKIRIN2, DNAJC12, ST8SIA1, CNTN3, CAPRIN2, TMEM181, LRRC40, AFF3, HTATSF1, RSPO2, ZNF304, SLC35B4, FBXO28, PGRMC2, RTN4, RAB22A, VXN, MAD2L1, KCMF1, CCNB1, SC5D, ATP8A1, FAM3C, PSMA6, TPP2, RAB14, TSN, CHSY3, DCK, NECAP1, C17orf75, RPS6KC1, CCDC43, CYRIA, FBXO22, NTN4, ARMCX3, GRIA2, CDH13, EFCAB7, UBE4B, CS, MAP2, AMIGO1, KPNA3, PPM1L, UBR7, NRIP1, ADO, POLR2B, HDHD2, ATF2, PPT1, TSPYL4, AKTIP, FRY, TIMM17A, GABARAPL2, DNM3, CADPS, LRRC8B, VPS29, KCNK1, UBE4A, TCEAL8, STX12, DYNC1LI1, HMGN4, RHOT1, PCMT1, ANAPC13, GDI2, PUM2, EEIG2, ISCU, ATP5PB, SEH1L, ARL14EP, PDE1A, GLCE, GNPDA2, SATB2, SGTB, TLK2, ARHGEF3, ANKRD50, CASK, SCFD2, GRIA3, LEO1, AASDHPPT, UBP1, PTPRM, ENTPD4, CHMP4B, HMGCR, ESRRG, PFDN4, DCTN6, NR1D2, ORC3, PDE4D, SARAF, ZNF711, MAK16, BRMS1L, FAM234B, WASF1, KCNC2, UBA5, RALYL, KCNA6, EPB41L3, RAB11A, TAX1BP1, ATRNL1, KIF3C, PDHB, PLEKHB2, GTF2B, EXOC1, PARM1, LMBR1, BTBD8, DCPH1, GLRB, NUDT9, SCAMP1, SNRK, EEF1E1, C1orf216, HACE1, DNAJB9, CDR2, TRIQK, PSME3IP1, SMARCA2, ATP6V1G2, VDAC2, PLK2, PDAP1, VPS35, C11orf58, CSNK1G3, AFF2, ANO5, ARFGEF1, LIG4, SACM1L, PPM1H, DYNC1I1, MRPL35, FAM135B, PABIR1, ITPR1, NDUFA12, NPEPPS, HECTD2, DPY19L2, TSLIG3A, XK, MDH1, ATP2C1, BMPR2, EPHX4, IARS1, GRIA4, TMX3, GFPT1, EIF5A2, ATXN10, NAPEPLD, OSTF1, CHP1, PDE10A, HDAC9, C2CD5, FASTKD2, PANX1, KLHL12, MB21D2, SDR16C5, ELOC, RAPGEF5, TBR1, MAPK14, TSPYL5, SLC25A17, MMADHC, LRRTM3, MPP7, RNF146, TFB2M, TTC33, THOC7, ZNF512, TM9SF2, DCLK1, NAPG, NNT, PRKAG2, C11orf87, NIPA2, STAU2, GSK3B, ZNF721, G3BP2, BBS12, SLC30A9, CLINT1, KCNT2, GLS, GORASP2, UBE2Q1, LMTK2, COPS3, YEATS4, VPS50, CHGB, GRM7, KGD4, RDH14, GDAP1, SLC25A36, VWC2L, SV2B, FOXJ3, STAM, ATP6V1G1, LMLN, STXBP5, TNFRSF21, FAM20B, PFN2, MTMR6, PPP6C, UTP18, YTHDF2, ZC3H12B, MAL2, CSNK2A1, ERC2, AP1S2, ERLEC1, SELENOT, SLC25A40, NRCAM, ATP6AP2, USP10, SLC25A14, MED14, CALM1, ADSS2, PSMD6, FGFR1OP2, NCEH1, HSPA13, OCIAD1, SNX3, ATP6V1D, VSNL1, GNAI1, HSF2, UQCRC2, USP25, GNL3, SSBP1, POP4, SUB1, CFAP20, ATP6V1C1, NEXMIF, HMCES, VMA21, KLHDC2, CA10, FGF12, LNX1, AP3M2, RPE, ANKRD42, EAF1, CDC5L, SPIN1, STX6, TRAPPC13, TDRKH, STXBP1, STK24, PLCL2, VDAC3, VAPA, SEC23A, CCNDBP1, NARS1, TXNL1, SDHB, ELMOD1, TAB3, BRWD1, EPC2, CCT4, DNAJC16, SSBP2, PAK1, MPP1, UGP2, TMEM126B, ADGRL2, AIRIM, TMEM132B, ATP5F1A, AK5, ARF4, RAB1A, MAPK8, ATP9A, ZRANB1, OLFM3, ZDHHC23, MAT2B, GRIK2, ESD, GPRASP3, PEX5L, KCNAB1, EXOC2, MAP2K4, FH, GPR158, CACNA2D1, SUSD5, PSMA5, ALS2, DPM1, PRPS1, MAN1A1, RAP1GDS1, EIF4E3, ZDHHC15, PPP2R2B, RTN3, TGFBRAP1, CNR1, AP5M1, YME1L1, MRPL15, MSL1, EIF2A, LARGE1, DDHD1, EIF1B, CAND1, TRIM23, SPRYD7, MATCAP2, GOPC, SLC25A46, BAG5, HPRT1, TOMM20, TADA1, UBE2D2, VLDLR, PCSK1, RABGAP1L, NUDT11, DNAJC6, C1D, NRBF2, EID1, PIGK, WSB2, ARL8B, HOOK1, NDUFA5, TM2D2, DYRK1A, SEPHS2, RALB, RALGAPB, TSPYL1, FSTL5, ZBTB11, FBXO11, NKIRAS1, ECPAS, GOT1, ZNF248, AP4S1, PHTF1, ZFP28, MLLT11, GPR22, EIF4G2, COPS2, TMEM248, MTMR2, CALM2, SLC2A13, GSPT2, KRAS, UBE2K, PPP3R1, TRAPPC8, DNAJA2, RASGRF1, NDST3, ZNF174, ACTR2, CERT1, LPGAT1, RCAN2, AUH, RGS7, SENP2, TCEAL1, MTOR, CCDC126, RAB3GAP1, HMG20A, KBTBD4, CEP170, CHMP1B, RTCB, PTS, BCAS2, XPO7, ADAM23, RNF38, CHM, OLA1, SLC35F1, DYNLT3, FAM169A, BAG4, LANCL1, CDK14, MAPK6, HECTD1, SYNPO2, THRAP3, NAP1L5, DCAF6, BEND6, VCPIP1, CBLN4, CKAP5, ISCA1, MORF4L2, NSG1, XRCC5, WDR41, TMEM184C, NUS1, SUPT7L, RBM18, SERPINI1, VPS37A, NAV3, BCAT1, WDR37, CHCHD3, RABGAP1, NKAIN2, KALRN, SUMO1, PITPNB, TBC1D9, MOAP1, RAD1, HEATR5B, SKP1, COX11, RBM11, SNX10, FMR1, GNPNAT1, TSC1, FBXO38, RGS4, RNF11, PARP2, RAMAC, DNAAF2, KPNA4, DCLRE1A, OCRL, KCND2, MEAF6, GPR180, TMEM14A, SORD, CD47, PNMA8A, TMEM131, NLK, CHL1, C9orf72, CEP68, RNF14, INPP4A, PPP1R2, KBTBD8, NDFIP2, DIRAS2, ARPP19, LRP11, MATR3, ARMCX2, EPHA4, LMO4, PXYLP1, UBE2V2, GPD1L, ATE1, RGPD6, GSKIP, SLC25A32, CNOT7, RASGRP1, EIF4G3, EIF2B3, CACNB4, ORC4, EPHA5, PREP, PAIP1, OGFOD1, TAF7, MBTPS2, INSIG2, BZW2, GPR137C, MAGEE1, FYRD1, CYRIB, HIVEP2, DNAJB6, COPS8, RARS1, PSMD14, PRPF18, MTO1, BTBD10, SHANK2, KCTD8, KAT14, NRSN1, CDC27, HBS1L, PSD3, NOLC1, DNAJC27, RANBP9, MYL12B, GNB1, CCDC85A, HSDL1, AGK, PIP5K1B, SLC16A14, SYNJ1, KRT222, LRRTM2, RAB18, B4GALT6, CLTC, HUWE1, HERC3, CSDE1, MYRIP, PRKCE, SEC61A2, SLC25A4, ECD, GRSF1, NBEA, ENC1, AVL9, NAPB, SRPK1, EIF3H, EPDR1, KIAA1191, ARMC10, SNAP91, TULP4, VCPKMT, MOB4, STS, CDC42SE2, ASAH2B, GGCT, MKRN2, SKAP2, RAB12, GTF2A1, LGALSL, MARK1, ARHGEF7, IFT57, TFG, NAP1L2, EHBP1, NIPSNAP3B, TM2D3, HSPA12A, ARFGEF2, PLPPR5, ACTR3, ACYP1, GABRG2, SCAND3, ELOVL4, VAMP7, PDCD2, CSRNP3, SNRPD3, SH3KBP1, PRKRA, YWHAG, CDC37L1, STAU1, PRKACB, PREPL, CYP4X1, ZDHHC17, BECN1, E2F3, AGTPBP1, H2AZ1, TLK1, HMGCLL1, KCNV1, DNAJC19, ZFAND5, QPCT, DOK6, GUCY1B1, SORCS3, INPP5F, CDC50A, ABI2, VPS36, DDX1, ANXA7, GMPR2, TMOD1, RLIM, C1QBP, HSPA14, AZIN1, GRPEL2, UBE2T, CKAP2, VAT1L, MTPN, DOP1A, EPHA3, FBXL2, ARL6IP1, COXFA4, AP2B1, TM6SF1, CNST, MAPK9, CAP2, UVRAG, ARL2BP, ANK3, UNC80, WWP1, DCTN4, AP1G1, ANO3, SPTSSB, CAMK2D, MAIP1, CEP43, KATNAL1, DCUN1D4, CUL2, KDM1A, CCNT2, COPS5, CHN1, PPP3CB, RRAGA, MRS2, KIFBP, SLC41A2, CIBAR1, PCNP, FAM8A1, ALKBH8, UBE3C, SIK2, TMX4, TRNT1, MTMR1, RASA1, FIG4, MEMO1, SELENOI, EID2, ARMC8, GOLT1B, ARMCX5, PRKCI, UNC79, IMMT, CISD2, FERRY3, AGGF1, UBXN2B, LANCL2, MKKS, GPN1, RAB6A, PIAS2, RNF128, C3orf80, GTF2H1, IDS, ACSL4, ANKRD13C, CACYBP, LNPK, NPTN, REEP1, ATP1B1, RRAGB, ZNF675, UBE2D1, REPS2, PJA2, B3GALNT1, COA1, ARMC1, ATMIN, CDK17, JAZF1, BTF3L4, NELL1, ACP1, PDIK1L, CMAS, OSBPL1A, CCNC, YWHAH, TMEM65, CPEB1, DKK3, DNAJB14, KIAA0753, RWDD2A, RYR2, GPR176, ATAD1, SLITRK3, ZNF184, RSL24D1, VPS41, EXOC8, UBE2E3, TEX10, STMN1, CCDC6, SNAPC5, FMN1, CYCS, HDIP1, PRKAR1A, CDS2, EIF4A2, RAPGEF2, ST6GALNAC5, COX7B, ITFG1, SNAPC3, HCCS, MARF1, SPCS3, SF3A3, GPRASP1, SERINC3, PDHX, FBXO34, SNX30, MCF2, VTA1, KIAA0232, KCTD9, CBX1, PAM, SIAE, IPO7, SLC4A10, ABRAXAS2, ASAH1, RAB9B, ATRN, ARMCX1, FUNDC1, BTBD1, KHDRBS1, ACSL3, KPNA1, HLF, MORF4L1, C10orf88, PLPPR4, TOX, DIPK1A, STXBP5L, HSPA9, SMIM43, EFR3A, OXCT1, UTP4, TRIM37, NRXN1, WBP11, TATDN1, IFIT1, CCPG1, KCNIP4, COQ10B, WDR3, KIAA1217, ZMYM4, PARP8, MFSD6, PLXNC1, TMED2, CNKSR2, PPP1R12B, CSTF2T, NSF, TRUB1, CACNA2D3, ZNF25, NDC1, COPS4, SLC39A10, UCHL5, PIK3R1, RPGRIP1L, SAMD12, BLTP3B, TOPBP1, TIPRL, HLTF, ARPP21, BRCC3, YPEL5, PID1, ZNF385B, OBI1, SMU1, EBAG9, TUB, WDR12, SLC44A5, F8, TBK1, CUL1, TUSC3, ENOPH1, HNRNPH2, IGBP1, NUDT4, KCNQ5, PABIR2, BTBD3, IDH3A, CDH10, OPA1, STAMBPL1, NKRF, UBA2, CLVS1, PFKM, NRG3, SLC37A3, IPO5, CERS6, PPIP5K2, PIGH, PSMD10, UBE2N, KLHL7, MOSMO, RASAL2, ZYG11B, RTN1, TSC22D2, DSTN, KITLG, LEPROTL1, HNRNPR, MRPS23, FRMPD4, TSPAN5, PAFAH1B1, GALNT11, PMPCB, DNM1L, REEP5, RELCH, RAB2A, EXT1, ZFAND1, RAD17, CUL4B, SCN1A, NIPA1, MRPS35, UMAD1, OTOGL, RNF111, CNTN4, RNF2, MKRN1, ARL6IP5, SNCA, SLC9A6, CLCN4, AKAP11, VAMP4, CRBN, YIPF5, TENT4A, SH3BGRL2, RIMS1, LGALS8, KPNA2, PGAP4, FAM220A, BNIP3L, SMIM13, PPA1, YTHDC2, ANK2, SCCPDH, LTA4H, KAT7, RLF, CAPRIN1, BRIX1, MKX, MRFAP1L1, PRDM4, DPP10, TMEM183A, GTPBP10, LYST, ACVR2A, BPNT2, TRAPPC11, PIP4P2, CFAP36, C5orf22, PAPSS1, PARG, BCAP29, HCN1, KLHL42, NDUFAF4, DIMT1, TRIM36, SYT4, AMN1, UBQLN2, STX7, TRAPPC6B, SLC6A15, COG6, BLOC1S2, LDHA, EPS15, PGRMC1, NUP50, FHIP2A, VKORC1L1, BTRC, MED21, NALCN, CCDC14, DPY19L1, TMEM35A, GPRASP2, RFK, HINT1, CSTF1, ARHGAP32, PDCD10, B3GNT2, ABRACL, QRICH1, ATP5PF, B4GALT5, NELL2, FOCAD, ZNF655, MAP1LC3B, DPYSL2, DDHD2, FLRT3, NGLY1, POPDC3, GULP1, VDAC1, OMG, CDC42, NETO1, MFF, FEM1B, MBD4, GPR12, MAP2K1, TOR1A, SNX25, TMEM196, RAB39B, USP14, ZDHHC13, ARL1, FBXO3, UBR3, OPCML, TSPAN13, GOT2, STAT4, AMPH, ATP6V1A, PPP2R2C, CDO1, PAIP2, STK39, CCT6A, TMEM33, AK6, RAP2A, ZFPM2, ST3GAL5, YWHAQ, PPP4R4, PPM1A, SLC1A1, ZXDB, DNAJC13, NDRG3, LRP12, RGMB, ZNF365, PLAA, WDR7, MTMR7, KIFAP3, ASNSD1, MSH2, ARHGEF9, TMEM242, PPFIA2, THAP10, MEF2A, EPG5, MTMR4, ACLY, PLEKHA1, GLOD4, TIGAR, ANKRD29, SRRD, ATP2A2, ATG5, ZDHHC21, SLIT2, WDR47, MAGEH1, PPP2CA, PSMC2, SERINC1, LIN7A, YWHAZ, FAM13B, TTC19, TOMM70, PRICKLE1, KIAA1549L, SNAP25, MYO5A, CEP15, EXTL2, RIMBP2, AAGAB, AP1AR
Column: Table_1.xlsx-turquoise-Supplementary_Spreadsheet_S1_-_Co-expressed_Genes_by_Module
Caption: module-to-eigentrait (eigenvector of clinical metric) correlations for each of the four clinical NP traits. **Supplementary Spreadsheet S1**  Click here for additional data file

Paper: PMC7099620 (part 1 of 3)
